Gene lists read by software from the paper's tables and supplementary files (Rummagene). Names were converted to human gene symbols, whatever the organism studied; row order is not kept.

Genes (36): ABHD12B, ACVRL1, ADH7, ANKFN1, ANKRD30A, ATMIN, BLOC1S6, CCNB3, CFAP45, CMSS1, CPSF2, DEGS1, GBA2, IREB2, IRF4, IRX4, KCNJ15, LIN52, MID2, MNMIP1, NAV1, OTUD5, PSMD7, RASGRF2, RPL24, S100A5, SCAF1, SLC14A1, SNCAIP, TNRC6A, TOMM70, TPH1, UFL1, UTP6, ZNF674, ZP4
Column: 41467_2026_76595_MOESM5_ESM.xlsx-IRF4-GFP-Gene_names

Paper: PMC13554205
